Paper: PMC7883350
Source: Rummagene, which extracts columns of genes from supplementary tables. Genes are given as human symbols even where the study used another organism, and not in the table's order.

Column: ja0c13059_si_002.xlsx-proteinGroups-Gene_names
Caption: ja0c13059_si_002.xlsx
Genes (43): PIP DCD ENO1 SCEL S100A16 S100A8 CPQ ZNF236 KRT1 CP ZG16B KRT5 ANXA1 CRNN KRT4 KRT10 TGM3 SPRR3 EVPL KRT76 HSPB1 TBC1D32 KRT3 KRT2 KRT13 DSP PPL JUP AZGP1 LZTS3 KRT16 GSTP1 PI3 JCHAIN KRT9 A2ML1 KRT14 H4C1 AHNAK LTF TRIM17 PKP1 CSTB

Column: ja0c13059_si_002.xlsx-statistics_analysis-Unnamed_2
Caption: ja0c13059_si_002.xlsx
Genes (38): KRT5 ZG16B H4C1 KRT13 ZNF236 CSTB ANXA1 S100A8 CPQ KRT16 S100A16 ENO1 SAV1 CP ALB TBC1D32 PI3 KRT10 TGM3 KRT1 HSPB1 A2ML1 KRT2 TRIM17 KRT14 JCHAIN KRT9 PIP PKP1 EVPL JUP KRT4 DSP GSTP1 CRNN SPRR3 LTF AZGP1
